Paper: PMC10208083
Source: Rummagene, which extracts columns of genes from supplementary tables. Genes are given as human symbols even where the study used another organism, and not in the table's order.

Column: OncolRes-31-28193.nxml--Gene
Caption: Atlas (TCGA) (https://portal.gdc.cancer.gov/). Aging-related genes were acquired from the Human Ageing Genomic Resources (HAGR; **Table S1**)  The list of aging-related genesGHRGHRHSHC1POU1F1PROP1TP53TERCTERTATMPLAUERCC2ERCC8WRNLMNAIGF1RTXNKLE2F1PTPN11NFKB2STAT5BSTAT3STAT5ANRG1HDAC3GH1IL7RIGF1IGF2INSNGFIRS1PTPN1IRS2AKT1PIK3CBNGFRHRASMYCEGFRERBB2INSRNCOR1NBNJUNDIL2PDGFBEGFIL2RGFOSPDGFRBEPORSSTPRKCDPPARARETPLCG2PEX5TCF3PARP1BRCA1PIN1PTENCREBBPHIF1AUBBRPA1BLMBCL2S100BVCPPOLGIGFBP3HSP90AA1NR3C1EGR1VEGFAABL1BRCA2TOP2ATOP2BNFKB1TOP1RAD51UBE2ITNFPDPK1CEBPACEBPBMXI1TGFB1ERCC6STK11EP300APTXPMLGSK3BHTTPRKCASSTR3HELLSAPOC3EEF2ERCC3TERF1PRKDCCATERCC5ARGTF2H2XRCC5PCNAFEN1FASTERF2XRCC6POLD1BAXRB1EMDGRB2FOXO3FOXO1HSF1XPAMSRARECQL4SOD2SOD1FOXM1COQ7CACNA1ALRP2AIFM1UCHL1APPAPOEA2MSNCGPRDX1PON1RELAIL6RGNATP5ORAD52TOP3BERCC1SIRT1HDAC1HSPA9GPX1GSRGSSGSTA4GSTP1MT-CO1HSPD1HSPA1AHSPA1BPCMT1MAPK8YWHAZPTK2BPTK2IL7MAPK14FGFR1SP1FLT1JUNMED1MAPK9MAPK3HMGB1CCNA2HMGB2MAP3K5TAF1LMNB1SDHCFOXO4HESX1PIK3R1BSCL2AGPAT2BMI1EEF1A1TFAP2ABDNFCREB1ATF2TBPAPEX1HBP1BUB1BPTGS2HSPA8SIN3ACDK1TFDP1DDIT3POLA1MAPTCTGFHDAC2MAXMXD1MDM2SUMO1H2AFXHOXB7HOXC4JAK2ESR1LEPLEPRNFKBIACLUMTORGHRHRCTNNB1PSEN1DLL3CDKN2APPP1CADBN1NOGELNATRUCP3ZMPSTE24TP63UCP2POLBGCLCGCLMSIRT6BUB3RAE1PMCHMLH1CSNK1ESTUB1PPM1DCHEK2PCK1ARHGAP1CDC42ARNTLCLOCKHIC1PAPPAADCY5PPARGC1AGPX4UCP1FGF23EFEMP1ERCC4CETPPPARGAGTR1CISD2EEF1E1EPS8KCNA3SIRT7SLC13A1SOCS2TPP2TP53BP1SIRT3NCOR2SUN1BAK1IGFBP2PYCR1TP73CNR1NFE2L2CDKN1APDGFRAPIK3CAC1QACDKN2BEIF5A2MIFDGAT1MT1EFGF21HTRA2GSK3ANUDT1IKBKBSQSTM1CDK7GRNSERPINE1SPRTNRICTORCTF1TRAP1TRPV1NFE2L1IFNB1GDF11
Genes (306): A2M ABL1 ADCY5 AGPAT2 AGTR1 AIFM1 AKT1 APEX1 APOC3 APOE APP APTX AR ARHGAP1 ATF2 ATM ATP5PO ATR BAK1 BAX BCL2 BDNF BLM BMAL1 BMI1 BRCA1 BRCA2 BSCL2 BUB1B BUB3 C1QA CACNA1A CAT CCN2 CCNA2 CDC42 CDK1 CDK7 CDKN1A CDKN2A CDKN2B CEBPA CEBPB CETP CHEK2 CISD2 CLOCK CLU CNR1 COQ7 CREB1 CREBBP CSNK1E CTF1 CTNNB1 DBN1 DDIT3 DGAT1 DLL3 E2F1 EEF1A1 EEF1E1 EEF2 EFEMP1 EGF EGFR EGR1 EIF5A2 ELN EMD EP300 EPOR EPS8 ERBB2 ERCC1 ERCC2 ERCC3 ERCC4 ERCC5 ERCC6 ERCC8 ESR1 FAS FEN1 FGF21 FGF23 FGFR1 FLT1 FOS FOXM1 FOXO1 FOXO3 FOXO4 GCLC GCLM GDF11 GH1 GHR GHRH GHRHR GPX1 GPX4 GRB2 GRN GSK3A GSK3B GSR GSS GSTA4 GSTP1 GTF2H2 H2AX HBP1 HDAC1 HDAC2 HDAC3 HELLS HESX1 HIC1 HIF1A HMGB1 HMGB2 HOXB7 HOXC4 HRAS HSF1 HSP90AA1 HSPA1A HSPA1B HSPA8 HSPA9 HSPD1 HTRA2 HTT IFNB1 IGF1 IGF1R IGF2 IGFBP2 IGFBP3 IKBKB IL2 IL2RG IL6 IL7 IL7R INS INSR IRS1 IRS2 JAK2 JUN JUND KCNA3 KL LEP LEPR LMNA LMNB1 LRP2 MAP3K5 MAPK14 MAPK3 MAPK8 MAPK9 MAPT MAX MDM2 MED1 MIF MLH1 MSRA MT-CO1 MT1E MTOR MXD1 MXI1 MYC NBN NCOR1 NCOR2 NFE2L1 NFE2L2 NFKB1 NFKB2 NFKBIA NGF NGFR NOG NR3C1 NRG1 NUDT1 PAPPA PARP1 PCK1 PCMT1 PCNA PDGFB PDGFRA PDGFRB PDPK1 PEX5 PIK3CA PIK3CB PIK3R1 PIN1 PLAU PLCG2 PMCH PML POLA1 POLB POLD1 POLG PON1 POU1F1 PPARA PPARG PPARGC1A PPM1D PPP1CA PRDX1 PRKCA PRKCD PRKDC PROP1 PSEN1 PTEN PTGS2 PTK2 PTK2B PTPN1 PTPN11 PYCR1 RAD51 RAD52 RAE1 RB1 RECQL4 RELA RET RGN RICTOR RPA1 S100B SDHC SERPINE1 SHC1 SIN3A SIRT1 SIRT3 SIRT6 SIRT7 SLC13A1 SNCG SOCS2 SOD1 SOD2 SP1 SPRTN SQSTM1 SST SSTR3 STAT3 STAT5A STAT5B STK11 STUB1 SUMO1 SUN1 TAF1 TBP TCF3 TERF1 TERF2 TERT TFAP2A TFDP1 TGFB1 TNF TOP1 TOP2A TOP2B TOP3B TP53 TP53BP1 TP63 TP73 TPP2 TRAP1 TRPV1 TXN UBB UBE2I UCHL1 UCP1 UCP2 UCP3 VCP VEGFA WRN XPA XRCC5 XRCC6 YWHAZ ZMPSTE24

Column: OncolRes-31-28193.pdf-4-Unnamed_0
Genes (47): A2M AIFM1 APOC3 APOE APP APTX AR BAX CACNA1A CAT COQ7 EEF2 EMD EP300 ERCC3 ERCC5 FAS FEN1 FOXM1 FOXO1 FOXO3 GRB2 GSK3B GTF2H2 HELLS HSF1 HTT LRP2 MSRA PCNA PML POLD1 PRKCA PRKDC RB1 RECQL4 SNCG SOD1 SOD2 SSTR3 STK11 TERF1 TERF2 UCHL1 XPA XRCC5 XRCC6

Column: OncolRes-31-28193.pdf-4-Unnamed_2
Genes (47): AGPAT2 ATP5PO BSCL2 CCNA2 ERCC1 FGFR1 FLT1 FOXO4 GPX1 GSR GSS GSTA4 GSTP1 HDAC1 HESX1 HMGB1 HMGB2 HSPA1A HSPA1B HSPA9 HSPD1 IL6 IL7 JUN LMNB1 MAP3K5 MAPK14 MAPK3 MAPK8 MAPK9 MED1 MT-CO1 PCMT1 PIK3R1 PON1 PRDX1 PTK2 PTK2B RAD52 RELA RGN SDHC SIRT1 SP1 TAF1 TOP3B YWHAZ

Column: OncolRes-31-28193.pdf-5-Unnamed_0
Genes (47): APEX1 ATF2 ATR BDNF BMI1 BUB1B CCN2 CDK1 CDKN2A CLU CREB1 CTNNB1 DBN1 DDIT3 DLL3 EEF1A1 ELN ESR1 GHRHR H2AX HBP1 HDAC2 HOXB7 HOXC4 HSPA8 JAK2 LEP LEPR MAPT MAX MDM2 MTOR MXD1 NFKBIA NOG POLA1 PPP1CA PSEN1 PTGS2 SIN3A SUMO1 TBP TFAP2A TFDP1 TP63 UCP3 ZMPSTE24

Column: OncolRes-31-28193.pdf-5-Unnamed_2
Genes (47): ADCY5 AGTR1 ARHGAP1 BAK1 BMAL1 BUB3 CDC42 CETP CHEK2 CISD2 CLOCK CNR1 CSNK1E EEF1E1 EFEMP1 EPS8 ERCC4 FGF23 GCLC GCLM GPX4 HIC1 IGFBP2 KCNA3 MLH1 NCOR2 PAPPA PCK1 PMCH POLB PPARG PPARGC1A PPM1D PYCR1 RAE1 SIRT3 SIRT6 SIRT7 SLC13A1 SOCS2 STUB1 SUN1 TP53BP1 TP73 TPP2 UCP1 UCP2
